Source: Rummagene, which extracts columns of genes from supplementary tables. Genes are given as human symbols even where the study used another organism, and not in the table's order.

Genes (20): ARNT2, ATF3, CD69, DTX3L, DUSP1, EGR1, GBP1, GBP4, HERC6, HLA-DOA, IL6, MX1, NLRC5, PSMB9, SAMSN1, STAT1, TAP1, TAP2, TGFB2, WNT4
Column: fonc-10-595082.nxml--Gene_name
Caption: STAT1, TGFB2, GBP4, GBP1, MX1, HERC6, PSMB9, NLRC5, EGR1, TAP2, SAMSN1, and DTX3L ( **Table 5**)  Top 20 differentially expressed mRNAs in endometrial adenocarcinoma with lymph node (LN) metastasis compared to those in endometrial adenocarcinoma with lymphovascular space involvement (LVSI)ATF3ARNT2WNT4HLA-DOADUSP1CD69TAP1IL6STAT1TGFB2GBP4GBP1MX1HERC6PSMB9NLRC5EGR1TAP2SAMSN1DTX3L

Paper: PMC7756104
